Gene lists read by software from the paper's tables and supplementary files (Rummagene). Names were converted to human gene symbols, whatever the organism studied; row order is not kept.

Genes (21): HSPE1-MOB4, HSPA1A, HSPD1, GADD45B, HSPH1, HSPA8, GADD45A, HSPA1B, HSPA2, HSPE1, HSP90AA1, HSPA1L, HSPA6, HSPA4, IFT25, HSP90AB1, HSP90B1, GADD45G, HSPA4L, HSPA13, CIRBP
Column: 13046_2024_2983_MOESM2_ESM.xlsx-Table_S4-Geneid

Genes (31): UNC5B, PDE3A, FYN, SPP1, IFI6, GAS1, VIL1, SYT12, LCN2, INHBE, S100A9, CREB3L1, RNF144B, GDF11, HOXA5, H1-0, HLA-F, ST6GAL1, ITPKB, SULF1, TGM2, CIDEC, BIRC7, SOCS3, WNT5A, TCIM, IRF9, THBS1, DLL1, HLA-B, MX1
Column: 13046_2024_2983_MOESM2_ESM.xlsx-Table_S6-SUNE1_shCirbp_vs_SUNE1_shSCR

Genes (68): LIG4, MPG, TP53BP2, ERCC5, REV1, PMS1, RFC1, BARD1, CRY1, FAS, TOPBP1, RAD23A, RAD18, RNF168, RAD51C, SMUG1, NEIL1, XIAP, CUL1, MDM2, MAD2L1, RB1, RAD50, CDK5R1, FANCG, MLH3, RAD21, BCCIP, CCNA2, CCNH, MAD2L2, BLM, BAD, NEIL3, TREX1, XRCC2, APEX2, BAX, BAK1, NTHL1, ATRX, MBD4, ATR, MSH3, POLL, RAD17, MSH2, ATM, RBBP8, EXO1, SIRT1, SUMO1, CDK6, H2AX, NBN, MRE11, RAD1, TP53, RBL1, BRCA1, CIB1, TDG, BRCA2, MCL1, CDK7, CASP3, BRIP1, BCLAF1
Column: 13046_2024_2983_MOESM2_ESM.xlsx-Table_S10-SUNE1_CNE2_Cirbp_42_vs_Cirbp

Paper: PMC10903011
